Paper: PMC12419565
Gene lists read by software from the paper's tables and supplementary files (Rummagene). Names were converted to human gene symbols, whatever the organism studied; row order is not kept.

Column: RPS-20-511.nxml-Table_1-Gene
Genes (25): SERPINE1, SLC16A7, TEAD4, LRRC17, ADH1B, GHR, COL4A5, ADAMTS1, AFF3, CD36, RECK, DMD, PDGFD, PCDH7, CTHRC1, PLCXD3, COL10A1, SPP1, ANGPT1, PDK4, CPE, GPX3, PTGER3, CLIC6, JAM2
